Paper: PMC9822106 (part 59 of 178)
Source: Rummagene, which extracts columns of genes from supplementary tables. Genes are given as human symbols even where the study used another organism, and not in the table's order.

Column: pcbi.1010761.s009.xlsx-Epi_GEMs-V240
Genes (45): HEPHL1, FST, PDZK1IP1, SIDT1, C5AR2, TAOK1, H2AX, DNAJB1, TUBE1, DAPL1, SLC25A38, RTN1, TNFAIP3, ESF1, HMGCS1, CKAP4, GBP1, IGF2R, KRT14, SLC20A1, EPCAM, CLDN7, GSN, TNFSF12, CEACAM1, ATP1B3, SYP, PANK3, DUSP2, FOSB, GATD3, TPM2, MPZL2, JUNB, ADM, IL32, ZDHHC2, BTG1, VCL, PTMA, MICB, CYSLTR1, VEGFA, ARMC8, MMP2

Column: pcbi.1010761.s009.xlsx-Epi_GEMs-V241
Genes (43): SLC25A36, SMCHD1, RIPK2, TUBB4B, RORA, DUSP1, PRELP, APCDD1, GSR, ADAM15, TCF7L2, NPC2, ZNF557, CTSZ, TXNRD1, MMP14, CCDC170, TRIOBP, TLE4, IL26, IFI44L, CMTM2, PTMA, MYB, DSP, TMEM154, IREB2, KCNMA1, RMND5A, THBS2, EFNA1, XIAP, RGS1, MSI2, RPS3, CCPG1, ANKRD17, TOB1, ALPL, LDLR, PALMD, HACD4, PGLYRP2

Column: pcbi.1010761.s009.xlsx-Epi_GEMs-V242
Genes (46): SLC25A53, SELENOM, ELMO1, CAPG, GDPD1, TOB2, MT1H, DNAJB1, LAG3, EEIG1, DUSP10, MAP3K11, CHCHD6, NSG1, PRSS27, RBM41, GADD45B, TAPT1, TGFA, ANK3, VIPR2, FRMD8, GNS, EXOC3, PCID2, PLXNB2, MYBL2, RBM12B, FAM53C, SMURF2, NFKBIA, HNRNPLL, ITGB8, ARL4C, TMEM41B, LGALS3BP, ASGR1, MSR1, DSP, BNIP3, RABEP2, CLEC12A, SEMA3B, MDM4, ELL2, RBM14

Column: pcbi.1010761.s009.xlsx-Epi_GEMs-V243
Genes (45): PPP4R3B, KRT8, ITGB6, CAV2, TTC38, STMN1, P2RY8, WDFY2, KLF2, LTA, LMNA, PRKX, ANO6, STC1, RAB33A, LASP1NB, LAMB1, SMKR1, CMTM2, OTOA, HERC2, SIDT2, NCOA4, NDRG2, SLFN12L, NELL2, FNDC3B, RBM22, TINAGL1, CENPW, TMEM176B, PUM1, ARHGAP35, MIDN, SERPINH1, APOL2, SDC4, STXBP2, MESP1, ZNF155, DGKA, MEPCE, CACUL1, WFDC2, BAMBI

Column: pcbi.1010761.s009.xlsx-Epi_GEMs-V244
Genes (46): RIF1, KREMEN2, LRRC27, GPX1, ABLIM1, ISG15, TMPRSS11E, EPB42, IRF7, NPEPPS, LUM, MCRIP2, GLCCI1, TMEM267, ZFAND2A, HOPX, TSC22D1, LAPTM4A, FRYL, THEM4, NR4A1, SLC5A3, ATP13A3, TCF7, MT2A, DDX3Y, OSCAR, DMKN, ASF1A, TUBA1C, URI1, STAU2, TINAGL1, STEAP1, MICAL1, SMNDC1, STAG3, SLC25A30, FDCSP, NGDN, PAQR3, MMP11, KAT6A, TMEM116, NBPF10, ELF3

Column: pcbi.1010761.s009.xlsx-Epi_GEMs-V245
Genes (46): TSPAN13, CD27, RIN2, DEPP1, IFIT1, TLE4, ACTA1, ALDH1A3, NECTIN4, LBH, LACTB, STRN3, CD70, P4HTM, MAFB, MKI67, COL9A3, LAMP3, ADGRG1, GAS1, ID1, CBLB, TRUB1, BACH1, A2ML1, LSR, GNB4, SLCO2A1, HCAR2, SPINT2, SMG6, SPRR2G, IKBKB, CR1, ITGB4, RGCC, ZBTB32, C1orf54, SPATA13, CCNA2, FOXO3, TNNT1, NAP1L5, COL6A2, AFTPH, FBXO32

Column: pcbi.1010761.s009.xlsx-Epi_GEMs-V246
Genes (44): MYO1F, CTLA4, GCLC, NUAK1, ALOX5AP, CEACAM21, BIRC3, H1-2, PPP1R14B, NECTIN4, FAM174B, BCAS1, APMAP, CXCL5, ERO1A, CBL, S100P, TYROBP, BAG3, PTTG1, IQCB1, KIF21A, LRBA, CD86, TMPRSS11E, CKS2, TFCP2, SMARCA2, JUNB, FST, HOPX, NPL, HS3ST1, SLC25A53, TNFSF10, MCM3, ATP2B1, MASP1, ITGA6, ZFYVE16, BNIP3L, WHAMM, SYTL2, WDR54

Column: pcbi.1010761.s009.xlsx-Epi_GEMs-V247
Genes (43): IL4R, ATF3, CAV2, IFT38, RCBTB2, PPP6R3, GUCY1A1, SHD, ID2, MTMR11, ZNF276, ABCA5, S100A16, NR4A2, SYNE3, RAB31, TAS2R4, GRN, IREB2, KLK5, VCPKMT, BPGM, ZNF8, ZNF429, LPAR6, IL7R, ZFR, TM7SF2, GATA3, LRRC2, FXYD1, MIDN, MUC16, DSP, SLC16A3, NIBAN2, CDKN1A, RREB1, TFPI, S100A13, KRT17, ANKRD35, ATP2B1

Column: pcbi.1010761.s009.xlsx-Epi_GEMs-V248
Genes (42): NBL1, INSR, HSPH1, PRXL2A, PDGFRL, PDLIM1, SGK1, UAP1, KDM2A, PPP2R5E, SAMD4B, SCEL, NUAK1, TUBA1C, RPP21, SDC1, BCL3, RSAD2, FAM110A, CYB5D2, KIAA0930, RGS4, TOP2A, FAM25A, LMTK3, BTN3A1, CXCL1, ZNF143, DENND4A, CXCL11, RAB13, ANKRA2, UPF3B, DMKN, SMG6, CAVIN2, RPS3, CXCL13, HECA, ZNF43, PLK2, C5AR1

Column: pcbi.1010761.s009.xlsx-Epi_GEMs-V249
Genes (45): ZNF385A, LMTK1, COXFA4L2, FRMD4A, GTF2B, MYADM, TPSAB1, DICER1, ANKRD37, CBLL1, COL4A2, APBA2, ELK3, JAG1, TDRD9, BEX4, NR4A2, MED13, GBP3, ATF1, NSUN5, SRGN, FCGR3A, PLEK, SENP5, MAU2, HBA1, PTGER4, NINJ2, BCLAF3, BOLA2B, BIRC3, RLN1, CLU, KRT6A, ATF5, ZNF263, ZNF414, CD19, CIMIP2B, RGS9, ARMH1, SDC4, EFNA1, GLYR1

Column: pcbi.1010761.s009.xlsx-Epi_GEMs-V250
Genes (47): ZBTB10, ZNF518A, MS4A2, GBP1, DBF4, KDM7A, AUTS2, MUC4, NEDD1, MAL2, CCNG2, ARL5B, CATSPER2, ARHGAP26, CD52, CDCA7, FBXL3, UAP1, CNN3, SQLE, MSRB1, USP11, NEK7, KPNA2, BFSP2, PPP2R5E, SERPINB8, NECTIN4, ACSL1, STXBP5, EID2B, IFI6, TPPP3, TSC22D2, NSMAF, HAGHL, IRF7, RIT1, OTOA, SERINC2, RIF1, SMCHD1, ASS1, SDR42E2, CSTF2T, PYGL, CTSC

Column: pcbi.1010761.s009.xlsx-Epi_GEMs-V251
Genes (45): LGALS7, ARRDC2, SDR39U1, NBL1, MATN2, SLC25A45, ECHDC2, LGALS7B, IER3, DUSP23, RBP1, CAV2, METRNL, STK38, TMT1A, SORD, LGMN, SUSD6, SPRR2F, L3MBTL3, HSPH1, APOBEC3G, CD22, TMEM267, UBQLN2, DDX60L, CXADR, FAM91A1, AP3M2, MALL, NR3C1, NFKBIA, PHLDA2, SNED1, PPM1N, MMP3, TKTL1, ACTC1, IL17RA, PDP2, ZCCHC8, UIMC1, TRIM4, CPSF7, CCN2

Column: pcbi.1010761.s009.xlsx-Epi_GEMs-V252
Genes (41): CNOT11, LRG1, SCO2, DLL4, APOM, PIGM, SLC26A2, DUOX1, MAL2, CEBPB, MGLL, SIDT1, PURA, NFIB, LRRC15, SYK, PTPN12, NOL4L, CKAP2, IL11, RPS6KA4, GPC3, SOD2, IL36G, ZNF117, CHCHD6, RIN2, VMO1, CD81, DNAJC5, HBA1, H2AX, CWC25, RNF130, BNIP3, PCLAF, TMEM60, CRYAB, HEXIM1, INTS8, TPD52

Column: pcbi.1010761.s009.xlsx-Epi_GEMs-V253
Genes (43): FGFBP1, SF3B3, CLDN3, SELENOM, SCYL2, APPL1, DNAJB1, PIGN, XBP1, MXRA8, PROK2, TNFRSF12A, PLCB2, CTTN, CDKN2A, GGA2, IFIT2, CWC25, ACP5, ZC3H8, RNF38, TBPL1, AKR1C1, SLC31A2, PAEP, PXN, ESYT2, RNF138, RCHY1, SIRPG, LMCD1, DNAJC10, SOS1, TK1, ITGA1, PTCD3, MDK, PTPRG, SAT1, FTH1, NCOA4, C18orf32, SERINC5

Column: pcbi.1010761.s009.xlsx-Epi_GEMs-V254
Genes (48): COXFA4L2, YBEY, CRYZL1, SULT1A3, PDLIM4, LBH, TAB3, MAGEE1, TNFRSF25, FPR2, RAB33A, UPP1, NSUN5, SYMPK, MDC1, ATXN7L2, PDPN, CTSZ, MXRA5, KIAA0040, ACTN1, SGK1, HILPDA, PTGDS, MMP25, MMP14, BTG2, C2, GAB2, PDE7A, CCNG2, SGSM1, NUP153, ETS2, HK2, CXXC5, CH25H, MPZL2, ZNF277, ATP11B, DUOX1, RNF157, NFATC2IP, OCEL1, TNFSF4, R3HDM2, APPL1, KRT80

Column: pcbi.1010761.s009.xlsx-Epi_GEMs-V255
Genes (47): TRMT13, CAMK1D, GRN, C11orf21, CCDC191, SOCS1, ATP2B1, SERINC2, CXCL11, PLBD1, TNRC6A, ECE1, LYPLAL1, EML2, LRRC7, NEFL, PRR14L, DUSP22, ASXL1, RAB12, SLK, RP2, CDC42EP3, CLN3, LY86, TMEM244, STK38, GCLC, DUSP1, CD34, MBD5, NEK4, LAMP3, PABIR2, MBD2, PDLIM4, ZC3H12A, RGPD5, MBOAT7, NPTN, EGR1, KRT8, KYNU, KCNK6, RNF19B, RGS13, NOTCH1

Column: pcbi.1010761.s009.xlsx-Epi_GEMs-V256
Genes (48): CXCL2, AHNAK2, BROX, IFIT2, EPAS1, CALML5, SNAPC1, RSAD2, DRC12, APOL1, SLC2A1, PTPRS, TPPP3, NCAM1, CHML, GPX1, ADAM28, LAMA3, MAL2, NIPBL, SYCE1L, COL4A1, GPCPD1, HMGCS1, STRBP, POGZ, RTP4, SERPINH1, PTGES, LRIF1, ELK3, HBA2, RHOB, HEG1, ASPHD2, SELP, IRF2BP2, IP6K1, SRRT, H2AZ1, PCBP3, ACAA2, TCAF2, TIMD4, BGN, SDCBP2, C1orf174, S100A13

Column: pcbi.1010761.s009.xlsx-Epi_GEMs-V257
Genes (47): SPRY1, MOAP1, NUDT17, TUBB, NXPH4, TCF7L2, CSTF2T, BCAM, SAA1, SOX9, KLF4, TENT5A, CALML3, CST6, BLVRB, TRAF5, ZNF320, STYX, GOLPH3, FNDC3A, RNF6, MAP3K8, OSTM1, C12orf75, STIM2, SLC2A1, XCL1, PRXL2A, MCAM, AQP3, MED14, EGFL6, STEAP1, DMAC2L, PPM1A, SETX, ANKRD22, CSGALNACT1, RPL23A, TOB2, GNPAT, TRIQK, JUP, THAP1, ERO1A, PRSS57, TPPP3

Column: pcbi.1010761.s009.xlsx-Epi_GEMs-V258
Genes (46): EDN2, SPINT1, HCAR2, APOL1, NCOA4, C1orf21, DIAPH2, HIF1AN, FBXL5, RAB5B, PLOD2, CYP24A1, CCNA2, GSTM3, CENPM, CTTN, ELP2, SUN1, LAMB3, KRTDAP, TACSTD2, GOLGA4, PLBD1, TOB1, ETV1, DUSP16, STAG3, KIF22, RFX7, USP18, CD83, SMNDC1, CD38, ADGRF1, GOLGA8Q, GJB6, SELENOP, SLC25A36, GMFB, IL32, IRF7, OASL, EGLN3, KCNE3, ENO2, CWC22

Column: pcbi.1010761.s009.xlsx-Epi_GEMs-V259
Genes (46): IL22, PPM1A, HES4, NDST2, TTC38, PKN2, SORBS2, MAST4, KPNA2, METAP1D, PTAFR, GEMIN7, TNRC6C, KLHDC1, JUN, UBXN11, EXOC3, LIPH, F3, JUP, ZDHHC20, BICC1, FDCSP, DEPP1, PI3, CTSL, RPL3, USPL1, FIZ1, RAB3GAP1, TNFSF10, HSPA1B, H4C3, STYX, ASNSD1, CTSK, CENPF, PGAP6, IRF2BP2, HMOX1, POMC, PDLIM3, MMP9, RLN1, CEBPD, PTHLH

Column: pcbi.1010761.s009.xlsx-Epi_GEMs-V260
Genes (44): ID1, GOLPH3, STX12, EFR3A, CEP126, TGFA, TPM1, ADGRG5, GLT1D1, C6orf132, LGALS3BP, IL11, SMC1A, SPRR2G, MSL1, THBS2, ATG14, BLVRB, ZNF267, ARL5B, SOX9, SERPINB4, CTTN, SERINC5, C1orf21, TK1, SLC35A3, NSUN5, MFHAS1, PCNA, NHSL2, ABHD18, HAUS3, TRAT1, RNF141, FOXO3, ERP27, SH2D3C, C1orf56, LMNA, SLC2A1, CLEC2D, KIAA0825, CD70

Column: pcbi.1010761.s009.xlsx-Epi_GEMs-V261
Genes (46): SPN, GNG4, DNAAF2, ACTA2, TMED5, MPP7, FRAT1, LSR, MS4A6A, CSNK1G3, EPHA2, FBRS, MLLT3, QSOX1, PLEKHN1, ANKRD28, RHEX, NRAS, CTSL, DUSP1, NRIP1, IL1B, MRPL10, MLLT11, CMC1, SLC35E1, ENO2, COL7A1, TP53INP2, SPOP, POLR2A, MX2, DIRAS3, NPLOC4, TOB1, PPM1N, MAST4, TOB2, LY6K, SH2B3, TPM1, SCN3B, C1orf56, DUSP14, FBXO32, RNF170

Column: pcbi.1010761.s009.xlsx-Epi_GEMs-V262
Genes (46): MEST, MLXIP, TNFRSF12A, SOX2, MED13L, ABHD2, TYMP, ADAP2, COL6A3, YBX3, KIAA0513, DCAF15, CKAP2, RNF141, PHC3, EML4, CD96, ATG9A, GPR162, CTSB, SMIM14, NEXN, SWAP70, IL32, POLR2M, BTLA, GPX1, EML2, FAM91A1, PPP1R14B, LY6K, CCDC159, CCAR2, SOCS3, RBM12B, P2RX1, RPS3A, ZNF841, FCF1, DHRS1, SLC20A1, KMO, LAMC2, BDP1, MT1X, PDE7A

Column: pcbi.1010761.s009.xlsx-Epi_GEMs-V263
Genes (43): KIAA0930, WNT10A, CCL4L2, ABCA4, PSME4, IGFBP6, LIMA1, ABCD2, ARIH1, CUL3, VNN1, INHBA, PABPC3, HDIP1, GPR160, PROX1, MED13, CDHR3, RPS3, SPON2, PLEK, LRRK2, TLE4, SORBS2, MYLIP, SELENOM, SCO2, ARSG, PMAIP1, UBA1, CPEB4, DSC3, STC2, AGGF1, MYL2, AKT2, SRD5A3, CLK4, CAVIN3, NSMAF, ZNF426, KRT19, MAP1LC3A

Column: pcbi.1010761.s009.xlsx-Epi_GEMs-V264
Genes (44): PITX1, RREB1, MTSS1, ZNF487, PELI1, TAGLN, AREG, SLC24A1, RBM47, NTHL1, CCDC88A, SNCG, SELE, CST3, ZBTB32, HASPIN, SH2B3, PPIF, CNPPD1, STK32C, ABLIM1, APOL2, HELLS, HSPB8, DGAT2, GIGYF1, AMDHD2, OPN3, AKR1C1, GAN, RABL2A, TUBA1B, PACS1, SNX9, HELZ, ACOT7, ABCA1, SCAMP1, CKAP4, PLK2, PRR12, ELK3, ATXN1, STX16

Column: pcbi.1010761.s009.xlsx-Epi_GEMs-V265
Genes (46): NUDT19, FNDC1, BCL3, STX16, SDCBP2, AMIGO2, CD7, DLL4, CLDN3, EMP2, TASOR, NTRK1, OAS2, LTB, KLRC2, C15orf40, IGFBP6, BCL11A, RNASE6, SAA1, SIRPB2, UGDH, DNAJB1, FBXO9, JUNB, SOX2, CSTF2T, FOXO4, DIPK2A, COL7A1, SMOX, ZC3H8, PLPP5, GDPD5, ISG15, IFIT3, MCF2L2, STX11, RHOV, IRF7, SBNO2, ECHDC2, ZNF182, DYRK1B, TTLL4, ID4

Column: pcbi.1010761.s009.xlsx-Epi_GEMs-V266
Genes (46): CREB5, BAG3, GCLM, TANGO2, GLUL, RPS27, RPS6KA5, MMP12, CCL11, MMP14, DENND1C, MARCKS, SPRR2A, CEBPD, ETS2, PIGN, SELENOM, NUP50, TMEM127, SOX9, CXCL10, SLC2A14, SMIM5, P2RY8, ZMIZ1, PHLDA1, KIAA2013, MT1X, LPCAT4, MT1E, RAD17, RBP5, GBP1, SFRP1, IVL, SOD2, DUSP14, FUT8, CITED2, SPOPL, CTTN, TSPAN13, MYO6, MXRA8, TCFL5, ADA

Column: pcbi.1010761.s009.xlsx-Epi_GEMs-V267
Genes (45): ZNF624, XRN1, ZFX, TMEM260, LPCAT2, ZHX3, DHRS3, TAF13, MFGE8, JHY, DENND2D, FOLR3, METRNL, SERPINE2, TIGIT, TMPRSS11E, FST, SERPINB13, BLVRB, SLMAP, SLC36A4, LYPD2, FOXO3, GOLPH3, LAYN, TRIB1, B3GNT7, FOS, EGR2, GNAQ, KLC1, MGST2, EML4, COL9A3, TNIK, RBP1, R3HDM1, LEF1, TM4SF1, DHRS9, PTN, LILRA2, TLE4, CHIT1, PLXDC1

Column: pcbi.1010761.s009.xlsx-Epi_GEMs-V268
Genes (48): LTF, BCL3, CLDN3, CIART, SPI1, ADA, CALHM6, REV3L, SCO2, CD74, BEX3, INAFM1, TK1, C1orf56, GOLGB1, HMGB2, LMNA, MUC1, ZNF280D, COL18A1, SDC4, ISG20L2, IRF9, MFSD8, DRAXIN, DDIT4, TNIP3, CA9, HIVEP2, CCNB1, ZNF829, RPL23A, ACP5, IER5L, CTHRC1, A2ML1, LCORL, APOL1, COL10A1, S100A13, SOBP, C1orf21, NF1, ARMCX3, ZNF518A, SLC16A3, MED15, ASAH1

Column: pcbi.1010761.s009.xlsx-Epi_GEMs-V269
Genes (48): PDGFRL, CEP57, RAMP3, IL12RB2, H1-4, GSR, PTPRS, MMRN2, BCL3, VWF, CENPW, XIAP, WDR6, KIN, MPZ, NEFL, ZCCHC10, MSI2, DYNLL2, ARRDC4, ACOT7, CADM1, STAT6, H2AC6, CCL18, C9orf72, CRABP2, LIPT2, ICOS, PPIC, ERRFI1, MUC1, PPP2R5E, DENND2D, LAPTM4A, PRDM1, SMAD3, DPT, SERPINB5, MESP1, PLIN2, MYSM1, CMTR2, ARMC7, NOTCH2, MGA, DDIT4, MYADM

Column: pcbi.1010761.s009.xlsx-Epi_GEMs-V270
Genes (46): PNPLA2, ATXN7L3B, JUNB, HES1, GPBAR1, ACTN1, KCNJ8, CEBPD, CLDN4, ARID1A, SYK, ARAP2, USP47, ISG20L2, PIK3CD, VPS37B, PCSK5, LYRM1, CTBP1, LIMA1, TUBB2B, PDGFRL, TAOK1, IFIT1, STK36, FDCSP, XPO1, SESN3, SNX27, SLA, FSCN1, AQP3, CEBPB, CDC14A, KLF9, POGZ, RSAD2, NUP107, SMIM14, SLC16A3, TNFRSF4, GSTA1, CACNA2D3, CLMB, RCAN1, CCDC186

Column: pcbi.1010761.s009.xlsx-Epi_GEMs-V271
Genes (47): KRT15, ST6GAL1, ATXN7L2, TCHP, MDM2, S100A14, RBM47, CCNL2, EGLN3, ZNF546, SIGLEC14, TMEM191B, CSNK2A2, TMEM86B, MED17, ZNF382, ATXN3, CUL2, ACTA1, LILRB3, DST, EREG, ZNF638, ZNF644, CAV2, DLC1, MAP4K2, CFL2, AZI2, ASPSCR1, INSIG1, CXCL14, UBE2S, NXF1, PFKFB3, SPRR1B, GADD45A, CMC1, GALNT1, PLPP5, ASAH1, CLSTN1, RAB8B, TENT5A, DPYSL2, PCYT1A, LAG3

Column: pcbi.1010761.s009.xlsx-Epi_GEMs-V272
Genes (45): ELF3, ZC3H12A, PCNA, RNASE7, KIF13A, ASB2, MT1X, SLC8A1, SETD4, ACKR4, TGM1, ZCCHC2, MDM2, MYLK, EPB42, PUS7L, FBXO21, USF1, TRIB2, PPP3CB, SNCA, ALKBH6, IFIT3, TTF1, CFH, PLPP3, RUFY2, MICA, COCH, NEFL, DYNC2I1, ADM, TMEM120B, CCDC50, C6orf132, HACD1, JUP, IGF2R, HSPH1, NUPR1, APOL2, CCDC91, ASNS, JUNB, DIPK2A

Column: pcbi.1010761.s009.xlsx-Epi_GEMs-V273
Genes (44): GTF2B, TCL1A, CDKN2AIP, BEX5, SEL1L3, RIC1, PTHLH, AOC1, DNAJC5, HSPB8, MGST1, ZNF814, KRT18, ZMAT1, PYGL, CRKL, SORBS2, SAMD4A, MDM4, DNAJC13, PCID2, GNAQ, SDC1, IFI44, SUZ12, ID1, NCOR2, HOXB2, VIM, TXNIP, TMEM86B, KLF4, RANGRF, ZFX, PHLDA2, CCDC186, CEBPD, CTBP2, GPR68, USP7, TNFAIP2, PRR14L, FRAT2, PPP3R1

Column: pcbi.1010761.s009.xlsx-Epi_GEMs-V274
Genes (45): CSF2RA, H2AC6, ABCA7, MEGF9, LIN37, SLC25A35, DHX8, CDC42EP4, SH3YL1, HSPB1, SMPD3, SCRN2, CUL4A, SNAI3, ALDOC, TUBA1C, SNAI2, TAGLN, RBM14, SOCS1, EIF5A2, TM4SF1, ITM2C, INTS1, GRHL1, NIPBL, XBP1, THBS1, TOB2, ABCA1, ELF3, WDR37, ULK2, PRSS23, KHDC4, MRPL1, XRN1, TSPAN13, CYP1B1, RGS1, MITF, RRAS2, BEX2, DKK3, ARHGAP25

Column: pcbi.1010761.s009.xlsx-Epi_GEMs-V275
Genes (44): FXYD7, OAS1, PITPNM2, CLDN7, GLUL, GNA13, MSL1, CA9, MYCL, SCG5, MMAA, KLK11, DSC2, ZNF529, APOE, IVNS1ABP, ITGB8, NT5C3A, MYO6, ITFG1, UBE2S, IFI6, XIAP, PNPLA2, KLRG1, HES4, CNN3, ITGA2, MBD2, FBXO21, ARK2C, FAM117A, CRIP2, SMAGP, HS3ST1, BTG2, UNC119, NUFIP2, PDZK1IP1, LBH, ZNF699, NRIP1, MT1G, RDH11

Column: pcbi.1010761.s009.xlsx-Epi_GEMs-V276
Genes (47): CCDC91, STAT2, MORC3, SLAIN1, NQO1, DTX3L, MT1G, EPM2AIP1, DENND1C, NGDN, NEU1, TDRD3, MAP2K7, RUNX1, COL1A1, CEP250, ZNF765, CLK4, MYB, C5AR1, SH3YL1, CRIP2, ASB2, LYZ, STXBP6, CFD, CNOT9, FGD2, RGS4, SPINK5, IRF7, DNAAF2, BEX3, ATP6V1A, WHAMM, AGGF1, FMO4, TUG1, B3GNT5, IFITM1, CEBPB, STAC3, SORBS2, SLK, BROX, RASSF7, KMT5C

Column: pcbi.1010761.s009.xlsx-Epi_GEMs-V277
Genes (46): SAMD1, MAL2, NUP107, ZNF624, SCGB1A1, KRT13, FXYD1, S100A11, PTAR1, WDR54, ACSM3, SPINK5, STK24, PILRB, TNFAIP3, WDFY3, NTRK1, TPD52, ANGPT2, DNAJA4, AGA, MPZL3, USP7, ISG15, KRT19, GDF15, CLEC2D, GEMIN7, NR5A2, TNFRSF4, PGD, ANKRD36, VPS36, CXCL1, VMO1, MYO5A, PLK2, TMPRSS11B, PRKAA1, NLRP2, MGST2, CD36, ATG13, ACP3, H2BC5, SOCS3

Column: pcbi.1010761.s009.xlsx-Epi_GEMs-V278
Genes (42): PIGR, ATP2B4, KCNJ2, ITGAE, MAN1C1, MFHAS1, CST6, KRT5, TIGIT, GLUL, NKG7, KAT8, LILRB3, NRAS, GNPAT, LPCAT1, JADE2, SVIL, HGSNAT, CACNA2D3, RBM47, MYLIP, EMP1, ITPK1, MMP23B, IL23A, MAST4, CLMN, NFAM1, CKLF, AGO3, PRRC2B, FOXK1, PLEKHA1, TMEM63A, CFD, UGCG, EP300, HAUS2, GPX1, TMEM41B, OASL

Column: pcbi.1010761.s009.xlsx-Epi_GEMs-V279
Genes (44): APOL3, ACTN1, ARRDC5, GNA15, MMP14, CMC1, TUBB2A, KDM2A, FBLN1, USP11, ABCA5, VWA1, IVNS1ABP, DEPP1, LAMA3, YJEFN3, RASSF7, UBR4, SETX, TCAF2, DEGS2, ARHGEF9, IFIT3, FXYD3, CBLB, DDIT4, CRCT1, TLE4, SMPDL3A, ATP1B1, S100A16, FBXO38, ARID1B, H1-2, AZI2, MKNK2, CNN3, WNT2, FAM43A, ACSL4, ZNF420, NAMPT, BAG5, MTUS1

Column: pcbi.1010761.s009.xlsx-Epi_GEMs-V280
Genes (45): RAB8B, SH3YL1, C1orf174, GLE1, BCL3, URI1, RNF43, IL13RA2, TP53INP2, SLA2, JUN, FAM193B, MARCKS, LTA4H, RRAD, RBM12, GASK1B, TUBB4B, DPF2, RGL4, GBA2, PBRM1, SLC16A3, DUSP4, GCLC, ETNK1, IL4R, FUOM, SDR39U1, TOR1AIP2, SP140L, BICDL1, ARFGEF1, MSLN, ZKSCAN2, SUZ12, GMCL1, SESTD1, SEC16A, NAIF1, ISG15, ZG16B, RTP4, KANK3, C9orf72

Column: pcbi.1010761.s009.xlsx-Epi_GEMs-V281
Genes (45): PDK4, SORL1, TXNIP, MCM5, ARHGAP25, LMO7, CLN3, TMPRSS11D, EML3, EPS8, TET2, INTS8, RBM47, SEC24D, NTRK2, COL6A3, C12orf75, TMEM120A, TRIQK, CSF2RA, EFEMP1, LRRC58, NRAS, NPPC, TRPS1, SLK, TIA1, OASL, HES1, GNB5, FHIT, ZFP14, PITPNC1, SPSB2, INPP4B, UCN, NT5C3A, ATXN2, SHISA2, PUM2, MRGPRF, SCO2, TMEM80, STXBP2, ASPN

Column: pcbi.1010761.s009.xlsx-Epi_GEMs-V282
Genes (40): ISG20, HUWE1, TUBGCP2, UBE2S, PLVAP, C1orf174, PGGT1B, CKS2, SOBP, SEMA3B, SLC7A5, RANBP6, NRDE2, ZNF217, ADM5, KLF16, B3GALT4, PPP2R5E, SPINT1, KIF13B, TK1, PF4, SP3, ZNF75A, HEY1, HHEX, CERT1, RHOU, TSC2, C3, FEZ1, ARID4A, KRT15, ZC2HC1C, MBD3, OTULINL, ADAM17, ARMCX3, NFKBIA, FTL

Column: pcbi.1010761.s009.xlsx-Epi_GEMs-V283
Genes (42): LY6D, CDA, DSC2, PARP16, SDC1, HAS2, H4C3, ZNF184, HSPA1A, HSPG2, ACOT7, TUT7, CUL4A, MAD2L1, FLCN, PRPF18, OASL, NUPR1, BIRC5, MGST2, S100A13, ATOSA, MALL, CDH13, ITGA2, RADX, CD163, PHLPP2, IGFBP4, RHOV, CCL8, KLRB1, JUNB, DNAJB1, SORL1, FNIP2, MMP3, CHMP7, RPL7, WDR76, PPP1R35, LPAR6

Column: pcbi.1010761.s009.xlsx-Epi_GEMs-V284
Genes (44): ECE1, CHI3L1, RANBP9, UPP1, HES1, XPO7, CSGALNACT1, DXO, IKZF2, RHOV, SLC2A4RG, MTG1, SUN1, UBE2G2, UBR4, GPR15LG, THBD, ARRDC4, CXCL1, PHKB, ZNF141, PLAU, PLXDC2, CD9, PNPT1, PPFIBP1, STX12, ID1, ZNF385A, MLH3, CENPW, COL4A2, LMCD1, EPHA2, FUOM, VAV3, FASLG, TXN, MED13L, ANK3, KRT15, C1orf21, TTC12, NPEPPS

Column: pcbi.1010761.s009.xlsx-Epi_GEMs-V285
Genes (45): BICDL1, CDKN1A, RPA1, P4HA2, ERGIC1, UCN, FBXO34, TIPARP, ABAT, NR3C1, CDK12, SERINC2, SMIM8, ITGB4, HERC6, SDC1, CRIP2, KLF10, CXCL12, MMEL1, IL13RA1, AFTPH, CMTR1, WDR76, EML2, IL33R, DDX10, H2AC8, FPR1, RAF1, BMPR2, PGD, JARID2, SLC25A26, FBRS, METTL3, IGFBP2, RESF1, TYMS, FBXL5, MAP1B, HES4, ZNF362, PIK3R1, SLC35A3

Column: pcbi.1010761.s009.xlsx-Epi_GEMs-V286
Genes (45): NBR1, ZBED2, CSRP2, DUSP10, BROX, UBR5, PHKG1, SLC2A1, BCL2L14, TNFRSF12A, RIN2, LAMB3, ZRSR2, RASSF6, FXYD1, BDP1, SMARCA2, GCHFR, ALPL, CKS2, DDIT4, H4C5, S100A12, RIC3, TMEM200A, TOP2A, CCNB2, CD1A, RNFT1, GK, IGFBP6, ARMC8, SERPINA1, TGFBR1, SOCS1, SUN1, XKR8, SVIL, HSPA1A, TFRC, IDNK, JMY, FMR1, RXRA, THUMPD1

Column: pcbi.1010761.s009.xlsx-Epi_GEMs-V287
Genes (46): VAMP4, WARS1, NTHL1, CYSRT1, BICC1, RAB1B, PGD, RAD1, LIMA1, TMEM131L, ZNF280D, SLC7A5, DLG1, ELL2, NACC2, CAPG, KIF22, TFF3, PKN2, CXCL17, DGKA, PHF3, TRMT1, TIMP2, IST1, MFGE8, IRF2BPL, HERC4, ALDH3A1, KLRC1, SPON1, KLF2, E2F5, GCHFR, SENP6, SMIM5, LGALS1, SCRN2, PAGE2, VWA1, PRPS1, ADAM17, ARHGEF11, SLC11A1, EPM2AIP1, RPS3

Column: pcbi.1010761.s009.xlsx-Epi_GEMs-V288
Genes (41): SERPINF1, RPRD1A, CDKN1A, IGFBP2, NIBAN1, BRD10, HOXB4, CNN3, NEU1, CXXC5, ZBTB38, PLPP1, RAB13, NUDT7, SH2D1A, FABP5, LRRC28, SHPRH, SMAD5, MT2A, CLEC4A, PM20D2, C1QA, ENPP2, IFIT1, FBXW11, ARHGEF3, TMEM45A, GPX2, AGER, TAF8, LDB2, NDRG1, GOLGA4, ANKMY1, CKB, PUM1, CD14, CORO1C, MTREX, PTN

Column: pcbi.1010761.s009.xlsx-Epi_GEMs-V289
Genes (46): CNN3, NUP107, SYNE1, APOL1, SERINC2, BRD9, TRIOBP, ZNF451, NDRG1, DOCK5, NPC2, BANK1, CREB1, S100A13, ACER3, WARS1, SYNPO2, KRT19, NUFIP2, MAFB, NUDCD3, GNB5, FKBP4, SMIM14, CXXC1, YBX3, GPAT3, SMPD3, RCHY1, ZFPM1, LGALS2, ZDHHC6, SCO2, HHEX, AQP1, ANK3, TOR1AIP2, TEP1, PTN, AEBP2, STEAP1, TET2, SF3A2, GADD45G, HUS1B, PTPRG

Column: pcbi.1010761.s009.xlsx-Epi_GEMs-V290
Genes (41): DMAC2L, DAPL1, KLF5, ATXN7L2, RAD1, CXCL3, SERPINI1, ASAH1, PABPC3, HDIP1, RPS3A, CTTN, FIBIN, NR1D2, NXPH4, WDR37, CXADR, IRAK3, FRMD4B, BACH1, BROX, KLHL36, ZCCHC7, MVB12B, LAMB3, HSPA1A, STK38L, AP2B1, BRCC3, AUTS2, MXRA5, GLMN, MSLN, SCYL2, PYGL, PMP22, LACTB, TYMS, SLC2A4RG, CXCL6, IFNG

Column: pcbi.1010761.s009.xlsx-Epi_GEMs-V291
Genes (44): ARB2A, NEFL, MEST, ID1, CCL5, FAM110A, TNFSF13B, DYNC1LI2, NFE2L3, STS, HOPX, SYNE2, TMPRSS2, DUSP22, GNA15, TUBA1C, KIAA1328, DUSP2, MMP3, BRPF3, APMAP, HNMT, IFRD1, TXNIP, KIF22, PCLAF, CENPW, ZNF688, SHC1, IFIT1, ARL4A, CCNK, CES1, LPCAT1, GRHL1, RIN2, XPO6, TRIM41, CXCL17, VPS36, OSTM1, HPS1, FMO5, H2AC25

Column: pcbi.1010761.s009.xlsx-Epi_GEMs-V292
Genes (41): CXXC5, IER5, ID1, TNPO3, SLC2A1, NGDN, SACM1L, ZNF431, PF4, CUTC, STAC3, MIDEAS, FXYD3, RAB27B, SORD, ACBD4, BCL2, FOSL2, GPR160, PYGL, KRT7, ARL8B, ACAP3, DYNLT2, ANKRD44, RASGRP1, CD59, MGST2, LYPLAL1, MMP9, FBXO9, CALML5, SH3BP2, FRMD8, ADIRF, ABLIM1, RTP4, HUS1, IL1RAP, BRF1, SOX4

Column: pcbi.1010761.s009.xlsx-Epi_GEMs-V293
Genes (47): SPEF2, N4BP3, LIPH, IVNS1ABP, FAM24B, IFI44, CDK5RAP1, TCN2, CXCL8, S100A9, STMN1, PDLIM5, MAFF, NT5C2, ZNF770, SCN1B, HES1, PNPT1, PLOD2, PRRC2B, PDPN, ACP5, RAB27A, PHLDA1, CHMP6, S100A12, NSUN5, SRRT, ZKSCAN2, RPS27, GOLGA4, CNNM3, ZNF703, GPNMB, CYP3A5, TBKBP1, KLF5, FAM110A, SARDH, USP53, R3HCC1L, CD55, PRKCA, PLPP3, CALHM6, RASGEF1B, NR2F2

Column: pcbi.1010761.s009.xlsx-Epi_GEMs-V294
Genes (46): NT5C3A, OASL, LRRC7, NFIB, APOE, NUFIP2, SFN, TFPI, RPL7, SVIL, SELENOM, NPW, ADAM15, CKB, RBP7, POFUT4, TUBB6, TAF13, HDAC4, CHML, ZNF595, PPIC, CDKN1A, STK38L, ELK3, IER2, AOPEP, GRAMD4, LHPP, COXFA4L2, TIRAP, SNTB2, IGSF6, SEMA7A, SELL, TMEM182, DAPP1, LIF, ARAP2, FST, HES1, CEACAM1, CYB5D2, DDIT4, TRUB1, TNNT1

Column: pcbi.1010761.s009.xlsx-Epi_GEMs-V295
Genes (44): ID3, CSF1, LY6D, CXCL10, TSC22D2, WDR73, PTTG1, COXFA4L3, SYS1, FAM25A, DAPL1, UNC119, ALG6, DIP2B, LAMP5, MICU2, NTHL1, TTC32, STEAP1, HCAR3, SPINT1, ITPRID2, FOXO3, PDLIM1, SCT, VPS54, RBP1, CPVL, PUS7L, RND3, CLMB, C12orf75, EPHX2, HSPA1A, PCLAF, FKBP11, RGS14, S100A11, SLC25A26, NOD2, POU2F1, SFN, SPTBN1, HUWE1

Column: pcbi.1010761.s009.xlsx-Epi_GEMs-V296
Genes (44): B4GALT1, YY2, PRXL2A, KLK8, CYBRD1, CMC1, HOXB3, QSOX1, ITPR1, GOLGA8Q, SLC6A6, ASAP1, AEBP2, BLOC1S6, FOXP3, TRMT1, ABLIM1, KPNA2, TBC1D5, ATP13A3, CKAP4, BTG1, SUGCT, CTBP2, GABARAP, ANKRD36C, ZNF217, ELAPOR1, GMCL1, TNFSF4, SNAP47, UBE4B, DICER1, PRRC2B, FBXW11, SLMAP, CBR4, KPNA6, PUS7L, SDR16C5, MITF, TLR4, NPEPL1, TMEM33

Column: pcbi.1010761.s009.xlsx-Epi_GEMs-V297
Genes (45): PPP2R5A, PFKFB3, SLC11A1, DIAPH2, ALG13, LSR, ANGPTL4, DCAF5, LYAR, PNPT1, ICOS, CES2, ERO1B, CAVIN3, TRAPPC8, RTKN2, GALNT7, BIRC3, PLK1, AZGP1, NBR1, G2E3, MINDY2, IL1RAP, APOD, DUSP5, ENC1, SLC16A3, ZNF638, KIF21A, SLC2A4RG, NADSYN1, NFKBIB, TCTN3, RPL3, LENG8, CMIP, DUSP2, MICAL3, PLXNB2, GPATCH2L, BTBD7, CHD3, LTN1, EDNRB

Column: pcbi.1010761.s009.xlsx-Epi_GEMs-V298
Genes (48): TMEM40, SNX10, NEIL2, HSPH1, CRTC3, KRT5, KYNU, KIF20B, PPM1D, SLC43A2, GOLGA7B, FOS, MRGPRF, ARL8B, STAMBPL1, UBR1, ZNF142, ARHGAP35, ECM2, SLMAP, SEL1L3, MYC, SNX29, UBA1, NEU1, NABP1, HCAR2, TGFBR1, PROSER1, PHAF1, SLPI, TUBGCP6, MCRIP2, OXSR1, RPS6KA5, CHML, RPL7, IRAK1, LATS1, MRPL38, KRT16, GTF2B, MAN2B1, C1QA, TM4SF1, JAG1, NT5C2, NDE1

Column: pcbi.1010761.s009.xlsx-Epi_GEMs-V299
Genes (45): CST1, RNF44, BAZ2B, STEAP2, BEX3, NT5C3A, XIAP, DYSF, RAB3D, SEMA4A, PCYT1A, KPNA6, PBX3, ZBTB43, KDM7A, SELENOP, LYN, GBP5, BTG2, ESF1, LMTK3, C20orf204, FSCN1, DTX3L, LDLRAP1, RAB1B, COL6A2, MALL, GBP1, GTF2B, KRT6A, TMEM45A, RNF4, IFI6, EHMT1, VCAM1, HSPA2, NID1, KRT81, MTRFR, LUM, L3MBTL4, ITGA2, SH2D3A, PNPLA2

Column: pcbi.1010761.s009.xlsx-Epi_GEMs-V300
Genes (44): RUNX1, PUM1, OPRM1, INPPL1, PTMA, TUG1, C1orf174, ZBTB26, HDDC3, ASAH1, ALDH3A1, GSTM3, MMP11, AGER, DUSP23, TMOD1, ZNF891, C3, ATP1B1, GAK, LAMB1, RPA4, GM2A, BHLHE40, WNT10A, DUSP2, MAFF, BCL2L1, EPHB6, TBPL1, SHISA2, TNFRSF21, NBPF20, CDC42EP3, UBE4B, CEMIP, ZKSCAN3, ITFG2, LETMD1, RPL23A, METTL8, MYL1, SERF1A, GOLPH3

Column: pcbi.1010761.s009.xlsx-Epi_GEMs-V301
Genes (46): SFR1, DUOX2, ACTN1, TPM1, HEY1, BAG3, F8, PITPNC1, SHISA2, NR1D2, BST1, PSAP, CCDC91, SLC6A14, KRT6C, EGLN1, FBLN2, SLC46A3, CTSB, PTTG1, CCR5, KIAA2013, CTSC, FAM217B, CHORDC1, SYNGAP1, CKB, DUOXA2, LY6D, VTI1A, HUS1B, SERTAD3, SLX1A, NPIPB4, KRT1, ZBTB38, SERPINH1, PLEKHF2, ITIH5, MFGE8, TRIP12, UQCC5, SORT1, SNCG, USP49, TMEM176A

Column: pcbi.1010761.s009.xlsx-Epi_GEMs-V302
Genes (46): PTN, RFNG, ABL2, CCNA2, ATP6V1B2, NTS, POU2F2, USP4, CSF1, STX16, USP18, PLEKHA1, AP3M2, LGALS3, MAL2, RUFY1, PLCB1, LRG1, PPIC, PXDN, HSPA1A, PGAP1, CTBP2, CKB, CCL8, FRMD8, GNAQ, CCDC186, ATP5MGL, LYPLAL1, CABIN1, DUS2, HYAL2, FRMD4A, ZBTB43, PCYT2, TCEANC2, PXYLP1, TRMT10C, UHRF2, SLC25A24, ZBTB35, TBX1, FBXO48, COL5A2, EID2B

Column: pcbi.1010761.s009.xlsx-Epi_GEMs-V303
Genes (49): SAMD1, ZNF282, DOP1B, CLCN5, MAFF, TMC5, SENP7, SLC25A36, KIF13A, EHBP1L1, BATF, ATXN3, HOOK3, EPS8, AHR, DENND2C, HSPA1B, CP, ATMIN, HAUS2, TMEM154, ANKRD17, CSAD, ALG13, FGF7, TRIP12, VWA1, VNN1, AREG, LLGL2, ZNF80, SERPINH1, LDLR, NPC2, GCLM, RAD9A, NUP107, GRN, TOPORS, SLC26A2, SDCBP2, IRAK2, LAMB1, LRFN1, SMAGP, AEBP1, SHLD2, RAB13, OLFM2

Column: pcbi.1010761.s009.xlsx-Epi_GEMs-V304
Genes (42): TUBA1B, HDAC7, ARHGEF26, ZNF597, RANBP9, RAB13, MUCL1, TP53INP1, CDC42EP3, SLC31A2, TUBB6, SH3BGRL2, CORO1C, KLF2, PTCD3, CBFA2T2, HGS, PUS10, KIF13A, PDZK1IP1, RXRA, CHD8, FAAP100, RAB31, CD160, BEND7, ZNF397, HCAR2, TMEM40, SECISBP2L, KLHL24, IRS2, LAG3, SPINT1, ATAD2, MDK, NFE2L3, ADRB2, CXXC5, AP5M1, MAML2, PTPRS

Column: pcbi.1010761.s009.xlsx-Epi_GEMs-V305
Genes (44): PARP8, RELL2, DSC3, MMP1, RNF169, NECTIN4, NQO1, CFD, KCTD21, MID1IP1, NCCRP1, TCIM, CD24, KLHDC10, ANXA3, SPON2, TMEM80, TUBB2A, SERPINB5, BRICD5, CKAP4, DSC2, ZNF546, MORC3, MLXIP, CALHM2, XPA, CPD, CD1D, NRAS, MMP23B, H2AX, SYNC, IL17A, SLC2A1, POLR1F, ZDHHC6, THEMIS, RRAD, MPZL2, PPP1R3E, CAPG, COL9A3, KLK10

Column: pcbi.1010761.s009.xlsx-Epi_GEMs-V306
Genes (47): MYL1, KLK11, MYC, SOX4, ATP2A3, CSTA, TLE3, PPP1R14B, REV3L, NPLOC4, KRT17, FRMD4B, LIN7A, RBM22, OLFM2, PLA2G7, SESTD1, SUPT3H, ISG20L2, GALNT2, ARMC5, SORT1, WDR73, PSME4, CTBP1, BCL2, CMPK2, MYLK, MUC1, MALL, ABHD17A, PTPRB, CLIP4, EZH1, CDC42EP3, H1-2, KLK6, SMARCA2, CNOT4, PDE7A, HYCC2, CLSTN1, FEM1A, TTC21A, CACNB1, ASRGL1, S100A13

Column: pcbi.1010761.s009.xlsx-Epi_GEMs-V307
Genes (48): C1GALT1, ING1, RASD1, TASOR, PNPT1, MCRIP2, CADM1, CRIP2, TUG1, NELL2, BCAM, POGLUT1, SRPX, EHMT1, HYAL2, GADD45A, R3HDM2, ZNF77, NEU1, NDE1, SNX9, DTX3L, ZNF669, UXS1, EPHA2, KRT80, SYNGR1, IRF7, FBLN7, INPP4B, CDK10, SPINK6, SHPRH, RGS3, IER2, CLDN4, C1orf54, CXCL13, CAPS, GALNT10, RPL7, DSC3, LRRC32, UBE2W, NEK5, TUBB2B, PIM2, USP22

Column: pcbi.1010761.s009.xlsx-Epi_GEMs-V308
Genes (48): RND3, IRS2, GOLGA4, PSPC1, SPTY2D1, LAMB1, BRD3, GM2A, TMEM45A, UBASH3B, ZNF234, SECISBP2L, PRKAR2B, TMPRSS11E, PDZK1IP1, HDIP1, TMEM86B, KIF13A, CEP350, TNNC1, SPINK2, TFRC, NIN, NCK2, TNFRSF12A, ORMDL3, ASNSD1, RAI14, IFIT5, FAM43A, POLR2A, INAFM1, SLC71A2, CA2, REM2, MMP14, FGL2, FGFR1, COL18A1, CAVIN1, AKAP8L, ARRDC3, GPNMB, NUSAP1, DUSP14, DENND4C, DUSP6, ATP6V1B2

Column: pcbi.1010761.s009.xlsx-Epi_GEMs-V309
Genes (46): CDKN2A, UCHL1, APOL1, CALHM6, CYP1B1, ITFG1, SHD, GABRP, MNDA, RBM26, RBP1, TTPAL, RNF24, GDF10, PLXNB2, IGFBP5, ETS2, SORL1, AP1S2, ANXA3, MAP4K5, TMEM158, ESF1, CORO1C, BPIFB1, PDS5A, CACUL1, ZC3H12A, RTP4, LMO2, COCH, COQ7, GNAQ, ZNF559, SOS2, ITGA6, GOLGA8B, NSG1, UBE2C, SLC16A11, NAMPT, MRPS31, FEZ1, CMIP, NADK, FBLN1

Column: pcbi.1010761.s009.xlsx-Epi_GEMs-V310
Genes (43): EGFL7, GTF2B, ANKRD22, SRGAP3, MYC, EFNA5, PUM2, CLSTN1, LAMB1, USP47, CKS2, PTPN12, SLC25A44, APOBEC3C, ST6GALNAC6, MGST1, NECTIN2, GOLGB1, ACP5, CALHM6, CD59, TMEM127, ALDH2, UAP1, NBPF9, TAF13, ZNF280B, TENT5A, TIMP1, D2HGDH, MAP4K4, MFGE8, NFAT5, CAMK4, MEST, S100A6, LGALS9B, TRIB3, B3GALT4, SLK, DEFB1, RPL3, LEF1

Column: pcbi.1010761.s009.xlsx-Epi_GEMs-V311
Genes (48): DOCK9, TRIM59, BAG3, ACP6, PEX39, B4GALT5, TNS2, SOS2, CSRP2, MCTP2, SUCO, LRRC28, CEBPA, CD24, MPPE1, PPP1R10, FTL, PURA, ITGA6, OAS1, KLF12, SIRT1, HERC5, DSC3, EHF, GDF15, S100A8, PIGB, PPIC, SPTLC2, PTAR1, TMEM204, ADGRG1, MTUS1, GIMAP5, STX3, IL1RAP, CPSF2, FBXO28, CLSTN3, MYC, SLC38A10, SLC25A36, PRRC2B, LRRC37A2, ZNF554, ETS2, CXCL16

Column: pcbi.1010761.s009.xlsx-Epi_GEMs-V312
Genes (48): ITPRID2, AQP3, TRIM25, CEP250, H4C8, ADCK1, HOOK3, TIGIT, EGR1, RBP7, TMPRSS11B, CYB561D2, LRRC17, ARHGEF40, OAF, LGALS8, IL6ST, MTMR11, TBPL1, HERC2, CLEC7A, FBXO32, ZNF605, LCN2, ADAM15, RERE, RRM2, CXCL2, CTTN, RRM2B, MICA, RGS5, PBRM1, UPF3B, RAB8B, MMP7, FCSK, NEFL, DUSP10, OVOL1, STX3, H2AC6, PPP1R35, UBXN11, KRT6B, DENND2D, SLC36A1, SEMA6B

Column: pcbi.1010761.s009.xlsx-Epi_GEMs-V313
Genes (41): BCL3, SH3BP2, PTPN9, ADAM15, NEIL1, TPM1, HAS1, AP1G2, MARCKSL1, DAPL1, ZNF302, PTTG1, SMAD3, IRAK3, ZCCHC7, NPLOC4, PANK2, ACAD8, DNAJB1, EHMT1, SWT1, SLC25A38, CTC1, UPF3B, LSR, AP1G1, APMAP, NPAT, IER5, FAM25A, BCL2L1, PDZD8, CHKB, CRADD, GSTP1, IL17A, NEU1, DYNLL2, ARHGAP35, SYK, ELL

Column: pcbi.1010761.s009.xlsx-Epi_GEMs-V314
Genes (48): CENPW, ZFR, TRPM7, GADD45A, SCPEP1, CEBPD, PCYT1A, LYAR, MTMR12, CDK12, TNC, GMFB, NR5A2, ITGA6, LAPTM4A, ANKRD22, RPS29, CLCN5, TMEM106B, ICAM1, ITFG2, TNNI2, NOTCH3, RNF19B, MAGEH1, HSPA1B, NOTCH2, CTSD, PRPF18, RBMXL1, SBNO1, RABEP2, DCAF15, ADM, PGM2L1, IRF7, B3GNT5, LRP1, GASK1B, RNF138, DRC12, TULP4, OAS1, MRI1, DNAJB1, CCDC152, LENG8, ZNF587B

Column: pcbi.1010761.s009.xlsx-Epi_GEMs-V315
Genes (48): ARAP3, CD93, KDM2A, PLEKHA1, INAFM2, NBL1, PPBP, DSC2, IFITM3, RINL, MICAL2, WARS1, URI1, PPIF, RNF39, SLA2, HEATR3, SH2D2A, APC, BHLHE40, RCN3, KLK6, PCIF1, TFRC, PRICKLE4, MRPL1, ZXDC, FABP5, DENND10, FBLN7, ADAM19, MSRB1, RNF138, KLF4, TAF13, EHMT1, SMARCC2, PELI1, GTF2B, ADGRG1, CDKN2A, RANBP2, NELL2, ZNF276, FBRSL1, EHBP1L1, PROX1, SWSAP1
